Paper: PMC8971598
Gene lists read by software from the paper's tables and supplementary files (Rummagene). Names were converted to human gene symbols, whatever the organism studied; row order is not kept.

Column: mmc2.docx-0-Unnamed_0
Caption: Multimedia component 2
Genes (6): HES1 GAPDH TLR5 IL6 NFKB1 TJP1
